Paper: PMC10883712
Gene lists read by software from the paper's tables and supplementary files (Rummagene). Names were converted to human gene symbols, whatever the organism studied; row order is not kept.

Column: ieae009_suppl_supplementary_tables_s1-s6.docx-3-Genes; ieae009_suppl_supplementary_tables_s1-s6.docx-4-Genes; ieae009_suppl_supplementary_tables_s1-s6.docx-5-Genes
Genes (13): MT-ATP6, MT-ATP8, MT-CO1, MT-CO2, MT-CO3, MT-CYB, MT-ND1, MT-ND2, MT-ND3, MT-ND4, MT-ND4L, MT-ND5, MT-ND6
